Paper: PMC7530283
Source: Rummagene, which extracts columns of genes from supplementary tables. Genes are given as human symbols even where the study used another organism, and not in the table's order.

Column: fgene-11-00842.nxml--Gene
Caption: (Premier Biosoft International, Palo Alto, CA, United States). Meanwhile, the primer sequences for the P**2**  Gene primers used for qRT-PCRKLF4P53P21MYOD1MYHCMYOGMSTNβ-actinHSP70
Genes (7): MYOG, MYOD1, TP53, KLF4, MSTN, HSPA1A, MYH6
